Paper: PMC7002723
Gene lists read by software from the paper's tables and supplementary files (Rummagene). Names were converted to human gene symbols, whatever the organism studied; row order is not kept.

Column: 41467_2020_14605_MOESM15_ESM.xlsx-Supplementary_Data_13-Supplementary_Data_13_-_Average_degree_of_transcriptional_adaptation_of_oncogenes
Caption: the Catalogue of Somatic Mutations in Cancer Gene Census (Fig. 4c and Supplementary Data **13**)  Supplementary Data 13
Genes (97): CDK4, LMO1, NCOA2, TRIM27, STAT6, ATF1, ETV4, ELK4, ZNF521, HOXC13, CD79B, CTNNB1, FLI1, BRD3, FOXP1, TLX1, GNAQ, MSI2, DDX6, SGK1, DDIT3, MDM4, NR4A3, WWTR1, KAT7, CYSLTR2, MUC4, FOXR1, NUP98, FSTL3, SKI, MAP2K1, KCNJ5, CD74, HOXD13, HOXA13, DDX5, RET, CACNA1D, BCL2, IL6ST, MITF, AFDN, ALK, LCK, TLX3, GLI1, MYC, TAF15, LMO2, CHD4, IDH2, PRDM16, CRTC1, FGFR4, PDGFB, NRAS, CSF1R, BIRC6, TCL1A, IL7R, HNRNPA2B1, HOXD11, MYB, TRRAP, CCND3, PDGFRB, FLT4, FGFR2, GNAS, ABL1, PDCD1LG2, CARD11, HOXC11, NUTM1, PLAG1, JAK2, SYK, AKT3, ERBB3, RAF1, CCND1, KNSTRN, ACKR3, NPM1, MDM2, KMT2A, TFEB, RAC1, HMGA1, MLLT10, CD79A, LPP, STAT3, HRAS, BCL9, FLT3
